Paper: PMC8789802
Gene lists read by software from the paper's tables and supplementary files (Rummagene). Names were converted to human gene symbols, whatever the organism studied; row order is not kept.

Column: 41598_2021_4556_MOESM1_ESM.docx-0-Gene_symbol
Caption: screen the autoantibody profiles of selected serum samples from older adult Koreans (n = **1**)  Supplementary Information
Genes (11): ADGRA3, ATCAY, ATP13A5, CLC, GCNA, GPBP1, PAF1, SPANXN2, TLK1, TPM3, ZNF768

Column: 41598_2021_4556_MOESM1_ESM.docx-1-Gene_symbol
Caption: screen the autoantibody profiles of selected serum samples from older adult Koreans (n = **1**)  Supplementary Information
Genes (46): ANKRD16, BRDT, CEP43, CERKL, CHAC2, DKK2, FAM174A, GAS2L1, GLB1L, H3C7, HINT2, IFI6, INTS11, ISCU, ITGBL1, KCNJ13, KHSRP, KIAA1143, KRTAP17-1, KRTAP5-1, MED22, MS4A4A, NOL3, PAIP2, PDK2, PDXK, PPP1R11, PRAMEF12, PRR27, PRRX2, PSMA4, RAB11FIP1, RAB3IP, RBM17, RUNX1T1, SIKE1, SNX1, ST8SIA1, STARD4, TLK1, TXNDC2, UBXN2B, VWA5A, VWC2L, ZNF428, ZNF540

Column: 41598_2021_4556_MOESM1_ESM.docx-10-Recombinant_protein
Caption: screen the autoantibody profiles of selected serum samples from older adult Koreans (n = **1**)  Supplementary Information
Genes (12): ATCAY, CHAC2, CLC, GPBP1, H3C7, MED22, NME7, NOL3, PAIP2, RAB11FIP1, SPANXN2, TPM3
